Gene lists read by software from the paper's tables and supplementary files (Rummagene). Names were converted to human gene symbols, whatever the organism studied; row order is not kept.

Genes (817): AAAS, ABCD3, ABCF1, ABCF2, ACACA, ACTG1, ACTL6A, ACTN1, ACTN4, ADAR, AFG3L2, AGK, AGPAT5, AGR2, AHCTF1, AHNAK, AIMP2, AKAP8, AKAP8L, ALDH18A1, ALG6, ANXA9, AP1G1, AP2A1, AP2M1, AP2S1, APOOL, ARF4, ARF5, ARF6, ARGLU1, ARID2, ARL1, ARMCX1, ARMCX2, ARV1, ASCC3, ASS1, ATAD2, ATAD3A, ATAD3B, ATP1A1, ATP2A2, ATP5F1A, ATP5F1B, ATP5F1C, ATP5MG, ATP5MK, ATP5PO, ATP6V0D1, ATP6V1H, ATP9A, AUP1, BAZ1A, BAZ1B, BCLAF1, BDH1, BPTF, BRD8, C1orf35, CAND1, CAPN1, CAPRIN1, CAPZB, CBX3, CBX4, CCAR2, CCDC47, CCNT1, CCNT2, CCT5, CCT6A, CDIPT, CDK1, CEBPZ, CELSR2, CEP290, CEPT1, CERS2, CFL1, CHCHD3, CKAP4, CLCN7, CLK3, CLMN, CLN6, CLTC, CMAS, CNIH4, COIL, COPA, COPB1, COPG1, COPG2, COX11, COXFA4, CPSF3, CPSF6, CPSF7, CRNKL1, CSE1L, CSNK1A1, CSTB, CTBP1, CTBP2, CTNND1, CTPS1, CYBC1, CYP1B1, DAAM1, DAGLB, DAPK3, DARS1, DCAF7, DDX1, DDX17, DDX18, DDX20, DDX21, DDX23, DDX24, DDX27, DDX31, DDX39A, DDX39B, DDX46, DDX49, DDX5, DDX54, DDX56, DDX6, DECR2, DERL1, DERL2, DGAT1, DHCR24, DHCR7, DHRS7B, DHX15, DHX37, DHX9, DIMT1, DIS3, DMAP1, DNAJA1, DNAJA3, DNAJB6, DNAJC11, DNAJC16, DOLK, DPM1, DSP, DUSP11, DYNC1H1, DYNLL1, EDC4, EEF1A2, EEF1G, EEF2, EFR3A, EFTUD2, EIF3E, EIF4A3, ELAVL1, EMC1, EMD, ENO1, EP400, EPB41L4B, EPB41L5, EPC2, EPPK1, EPRS1, EPS8, ERBIN, ERCC2, ERLIN1, ERLIN2, ESR1, ESYT2, FAF2, FAM120A, FAM120C, FAR1, FARP1, FARSA, FASN, FASTKD2, FBL, FEN1, FIP1L1, FLNA, FLNB, FLOT1, FLOT2, FRMD6, FTSJ3, FUBP3, FXR1, FYTTD1, G6PD, GANAB, GAPDH, GATA3, GCN1, GEMIN4, GEMIN8, GFRA1, GLYR1, GNAI3, GNAS, GNL2, GNL3, GNL3L, GOLPH3, GTF2H4, GTF3C1, GTF3C2, GTF3C3, GTF3C4, GTF3C5, GTPBP4, GTPBP6, GULP1, H2AC21, H3-7, H4C1, HACD2, HACD3, HADHB, HAX1, HEATR1, HIP1, HIP1R, HLTF, HNRNPA0, HNRNPA2B1, HNRNPA3, HNRNPF, HNRNPH1, HNRNPH2, HNRNPK, HNRNPL, HNRNPLL, HNRNPM, HNRNPU, HNRNPUL2, HSP90AA1, HSP90AB1, HSP90B1, HSPA5, HSPA8, HSPA9, HSPB1, HSPD1, HSPH1, IARS1, IDH2, ILF3, IMMT, IMP3, INTS1, INTS10, INTS12, INTS2, INTS3, INTS4, INTS5, INTS6, INTS7, INTS8, IQGAP1, IQGAP3, ITPR2, ITPR3, ITPRID2, JUP, KAT5, KAT7, KDELR1, KDELR2, KDM5B, KIAA1671, KIDINS220, KIF20A, KIF22, KIF23, KLC4, KMT5B, KPNA2, KPNB1, KPRP, KRT18, KRT6B, KRTCAP2, LAD1, LARP4, LARP4B, LAS1L, LBR, LENG8, LGALS3, LMNA, LMNB1, LPCAT1, LRPPRC, LUC7L, LUC7L2, LUC7L3, LUZP1, MACROH2A1, MAGT1, MATR3, MBOAT1, MBOAT7, MCCC1, MCM2, MCM3, MCM3AP, MCM4, MCM5, MCM6, MCM7, MCU, MDN1, MED16, MED23, MFN2, MGST1, MGST3, MID1, MIDEAS, MISP, MLF2, MMS19, MPG, MPRIP, MPV17, MRPL16, MRPL38, MRPS12, MSH2, MSH3, MSH6, MSL1, MT-ATP6, MT-ATP8, MT-CO1, MT-CO2, MT-CO3, MT-ND1, MT-ND2, MT-ND3, MT-ND4, MT-ND6, MTCH1, MTCH2, MTFP1, MTOR, MTPAP, MTX3, MYADM, MYBBP1A, MYEF2, MYH10, MYH14, MYH9, MYO19, MYO1B, MYO1C, MYO1D, MYO5A, MYO5C, MYO6, NAMPT, NAT10, NAT14, NCKAP1, NCLN, NDC1, NDUFA10, NDUFA13, NDUFA9, NDUFB4, NDUFB5, NDUFS2, NDUFV1, NEMP1, NIPBL, NKTR, NOC2L, NOC4L, NOL9, NOM1, NONO, NOP53, NOP56, NOP58, NOS1AP, NPM1, NSF, NSUN4, NSUN5, NUDT16L1, NUDT21, NUMA1, NUMB, NUP107, NUP133, NUP153, NUP155, NUP160, NUP188, NUP205, NUP214, NUP62, NUP85, NUP88, NUP93, NUP98, NXF1, OPA1, ORC1, ORC3, OSTC, OXA1L, PABPC1, PARL, PBRM1, PC, PCBP1, PCBP2, PCCA, PCID2, PCM1, PCNA, PDCD6, PDHB, PDS5A, PDS5B, PELO, PELP1, PES1, PEX11B, PFKL, PFKP, PGAM5, PHB1, PHB2, PHF2, PHF8, PHGDH, PI4KA, PICALM, PIGA, PIGG, PIGQ, PIGU, PKM, PKP2, PKP3, PKP4, PLD2, PLEC, PLEKHA6, PLEKHA7, PLK1, PLPP6, PNO1, PNPLA6, POGZ, POMT1, PPIA, PPM1D, PPP1CB, PRDX1, PRKCD, PRKDC, PRPF31, PRPF40A, PRPF6, PRPF8, PSMC1, PSMC2, PSMC4, PSMC5, PSMC6, PSMD3, PSMD6, PTBP1, PTDSS1, PTPN1, PTRH1, PUM1, PYGB, RAB10, RAB13, RAB14, RAB15, RAB18, RAB1A, RAB1B, RAB20, RAB21, RAB25, RAB32, RAB35, RAB3A, RAB3D, RAB5A, RAB5B, RAB5C, RAB8A, RACGAP1, RACK1, RAD21, RAD50, RAN, RANBP2, RANBP6, RANGAP1, RAP2C, RARS1, RASEF, RB1, RBM10, RBM14, RBM15, RBM15B, RBM25, RBM28, RBM39, RBMXL3, RCC1, RCN2, RFC1, RFC3, RFC5, RHBDD1, RHBDD2, RHEB, RHOT2, RIF1, RING1, RIOX1, RMP64, RNF213, RP9, RPL10, RPL10A, RPL11, RPL12, RPL13, RPL14, RPL15, RPL17, RPL18, RPL18A, RPL19, RPL21, RPL22, RPL23, RPL23A, RPL24, RPL27, RPL27A, RPL28, RPL3, RPL31, RPL32, RPL34, RPL35, RPL35A, RPL36, RPL38, RPL4, RPL5, RPL6, RPL7, RPL7A, RPL7L1, RPL8, RPL9, RPN1, RPN2, RPP30, RPS11, RPS12, RPS13, RPS14, RPS15A, RPS16, RPS17, RPS18, RPS2, RPS20, RPS23, RPS24, RPS27, RPS27L, RPS28, RPS3, RPS3A, RPS4X, RPS5, RPS6, RPS7, RPS8, RPS9, RPSA, RPTOR, RRAS, RRAS2, RRBP1, RRP12, RRP1B, RSL1D1, RTCB, RTRAF, RUNX1, RUVBL1, RUVBL2, S100A9, SACK1B, SACK1H, SAFB, SAFB2, SAMD1, SAMM50, SART1, SCD, SCRIB, SEC13, SEC16A, SENP1, SENP3, SERBP1, SERPINH1, SETX, SF3B1, SFN, SFPQ, SFXN1, SFXN2, SFXN3, SFXN4, SGSM3, SH3BP4, SHROOM3, SIPA1L1, SLC16A1, SLC1A5, SLC25A1, SLC25A10, SLC25A11, SLC25A12, SLC25A13, SLC25A15, SLC25A16, SLC25A17, SLC25A19, SLC25A20, SLC25A21, SLC25A22, SLC25A24, SLC25A25, SLC25A29, SLC25A3, SLC25A30, SLC25A32, SLC25A35, SLC25A38, SLC25A4, SLC25A40, SLC25A46, SLC25A5, SLC25A6, SLC2A1, SLC35B2, SLC35C1, SLC35F6, SLC38A2, SLC39A7, SMARCA2, SMARCA4, SMARCA5, SMARCD2, SMC1A, SMC3, SMC5, SMN1, SMPD4, SNRNP200, SNRPD1, SNRPD3, SON, SPG7, SPTBN2, SPTLC1, SQSTM1, SRBD1, SRRM2, SRRT, SRSF1, SRSF3, SRSF5, SRSF7, SSR3, SSR4, STAG2, STOM, STT3A, STT3B, STXBP5, SUGP2, SUMO1, SUN1, SURF4, SVIL, SYNE2, SYTL2, TAF6L, TARDBP, TASOR, TAX1BP1, TCP1, TECR, TEX10, TFB1M, TFRC, THEM6, THOC2, THRAP3, TIMM17B, TIMM29, TIMM50, TIMMDC1, TM7SF2, TM9SF1, TM9SF3, TMCO1, TMED10, TMEM11, TMEM126A, TMEM165, TMEM209, TMEM256, TMEM33, TMEM43, TMPO, TNPO1, TNPO3, TOE1, TOMM22, TOMM40, TOP2A, TP53I11, TPRN, TPX2, TRIM27, TRMT10C, TRRAP, TSKU, TSLIG3A, TSPO, TTC7A, TUBA1C, TUBAL3, TUBB, TUBB3, TUFM, TXNIP, U2AF2, U2SURP, UBAC2, UFL1, UNC45A, UQCR10, UQCRC1, UQCRC2, UQCRQ, URB1, URB2, USP10, USP32, USP7, UTP15, UTP18, UTP20, UTP6, UTS2, VDAC1, VDAC2, VDAC3, VGF, VWA8, WAPL, WDR3, WFS1, WWP1, XAB2, XPO1, XPOT, XPR1, XRN2, YIPF5, YLPM1, YME1L1, YTHDF2, YWHAZ, ZC3H18, ZFP1, ZMYM3, ZNF148, ZNF318, ZNF638, ZNF687
Column: joces-139-264115-TableS1.xlsx-WT_SFN_vs_WT_Ctrl-Unnamed_7; joces-139-264115-TableS1.xlsx-N1_KO_SFN_vs_N1_KO_Ctrl-Unnamed_7; joces-139-264115-TableS1.xlsx-WT_HBSS_vs_WT_ctrl-Unnamed_7; joces-139-264115-TableS1.xlsx-N1_KO_HBSS_vs_N1_KO_Ctrl-Unnamed_7

Genes (58): ACTA1, ACTG1, AHNAK, AKAP8L, COPB1, CTNND1, DDX21, DHX9, EEF2, FAM120A, G6PD, GNB4, HNRNPU, HSP90AB1, HSPA1B, IQGAP1, KAT7, KIF22, KPNB1, LAS1L, LENG8, MCM5, MCM6, MCM7, NOL9, NOP56, NUP155, PKP3, PPP1CC, PSMC2, RAB5C, RACK1, RAD21, RAP1B, RCN2, RPL10, RPL11, RPL23, RPL4, RPL7, RPL8, RPL9, RPS13, RPS16, RPS27L, RPS3A, RPS4X, S100A9, SAFB2, SENP1, SENP3, SMC1A, SMC3, SPTLC1, SRSF7, STT3B, WAPL, WWP1
Column: joces-139-264115-TableS1.xlsx-SFN_NONO_interactors-List_of_proteins_that_become_enriched_in_NONO_complexes_upon_SFN_treatment_of_MCF7_wild_type_and_NEAT1_knockout_N1_KO_cells

Genes (304): AAAS, ABCF1, ACTA1, ACTG1, ACTN1, AGR2, AHNAK, ANXA2, AP1G1, AP2A1, APOOL, ASCC3, ATAD2, BAZ1B, BCLAF1, BRD8, CBX4, CFL1, CLTC, CMAS, COPA, COPB1, COPG1, COPG2, COX11, CPSF3, CPSF6, CRNKL1, CSE1L, CSNK1G1, CTNND1, CTPS1, DAAM1, DAPK3, DARS1, DDX1, DDX18, DDX46, DHRS7B, DHX9, DNAJB6, DYNC1H1, EEF1A1, EEF1A2, EEF2, EFTUD2, ELAVL1, EMC1, ENO1, EPB41L5, EPRS1, FAM120A, FARP1, FASN, FBL, FEN1, FTSJ3, G6PD, GFRA1, GLYR1, GNAI2, GNAI3, GNB2, GNL2, GTF3C1, GTF3C4, GTPBP4, GULP1, H1-4, H2AC18, H2AC21, H2AZ2, H2BC13, H2BC3, H3-7, H3C1, H4C1, HIP1, HNRNPA0, HNRNPA3, HNRNPC, HNRNPF, HNRNPU, HNRNPUL2, HSP90AA1, HSP90AB1, HSPB1, HSPD1, ILF3, INTS3, INTS6, IQGAP1, IQGAP3, ITPR2, KAT5, KAT7, KDM5B, KIAA1671, KIDINS220, KIF20A, KIF22, KIF23, KPNB1, KRTCAP2, LARP4, LAS1L, LENG8, LGALS3, LMNB1, LUC7L, LUC7L2, LUC7L3, LUZP1, MACROH2A1, MARK2, MATR3, MCM3, MCM4, MCM6, MCM7, MIDEAS, MMS19, MPRIP, MSH2, MSL1, MT-ND4, MTPAP, MYADM, NCKAP1, NCLN, NDC1, NIPBL, NKTR, NOC4L, NOL9, NOP53, NOP58, NOS1AP, NSUN5, NUMA1, NUMB, NUP107, NUP133, NUP155, NUP214, ORMDL2, OSTC, PABPC1, PBRM1, PCBP1, PCNA, PDS5B, PELP1, PEX11B, PHF2, PHF8, PI4KA, PICALM, PLD2, PLEKHA7, PLK1, POGZ, POM121C, PPIA, PPP1CA, PPP1CB, PRDX1, PRKACB, PRKAR2A, PSMC2, PSMC4, PSMC5, PSMD3, PSMD6, PTPN1, RAB35, RAB5B, RAC1, RACGAP1, RACK1, RAD21, RAP1A, RAP2C, RB1, RBFOX2, RBM25, RBMX, RCC1, RCN2, RING1, RIOX1, RP9, RPL10, RPL10A, RPL11, RPL13, RPL13A, RPL14, RPL15, RPL17, RPL18, RPL18A, RPL19, RPL21, RPL22, RPL23, RPL23A, RPL24, RPL26, RPL27, RPL27A, RPL28, RPL3, RPL34, RPL35, RPL36, RPL39, RPL4, RPL5, RPL6, RPL7, RPL7A, RPL8, RPLP0, RPS16, RPS17, RPS18, RPS26, RPS27A, RPS28, RPS3A, RPS4X, RPS5, RPS6, RPS8, RPSA, RRAS2, RRBP1, RSL1D1, RTRAF, S100A9, SAMD1, SAMM50, SART1, SEC61A1, SENP3, SERBP1, SFN, SH3BP4, SLC16A1, SLC25A19, SLC38A2, SMARCA5, SMARCC2, SMC1A, SMC3, SMC5, SNRPD1, SPTLC1, SRBD1, SRSF3, SRSF5, SRSF6, SRSF7, SSR3, STAG2, STOM, STT3A, SUGP2, SUMO1, SUN1, SVIL, SYNE2, TARDBP, TCIRG1, TFB1M, TFRC, THEM6, THOC2, THRAP3, TMEM209, TMEM256, TMPO, TOP2A, TSLIG3A, TTC7A, U2AF2, U2SURP, UQCRC1, URB1, USP7, UTP6, UTS2, VGF, WAPL, WWP1, XAB2, YBX1, YTHDF1, YWHAZ, ZMYM3, ZNF148, ZNF268, ZNF845
Column: joces-139-264115-TableS1.xlsx-SFN_NONO_interactors-Unnamed_2

Genes (16): AKAP8L, DDX21, GNB4, HSPA1B, MCM5, NOP56, PKP3, PPP1CC, RAB5C, RAP1B, RPL9, RPS13, RPS27L, SAFB2, SENP1, STT3B
Column: joces-139-264115-TableS1.xlsx-SFN_NONO_interactors-Unnamed_6

Genes (42): ACTA1, ACTG1, AHNAK, COPB1, CTNND1, DHX9, EEF2, FAM120A, G6PD, HNRNPU, HSP90AB1, IQGAP1, KAT7, KIF22, KPNB1, LAS1L, LENG8, MCM6, MCM7, NOL9, NUP155, PSMC2, RACK1, RAD21, RCN2, RPL10, RPL11, RPL23, RPL4, RPL7, RPL8, RPS16, RPS3A, RPS4X, S100A9, SENP3, SMC1A, SMC3, SPTLC1, SRSF7, WAPL, WWP1
Column: joces-139-264115-TableS1.xlsx-SFN_NONO_interactors-Unnamed_8

Genes (262): AAAS, ABCF1, ACTN1, AGR2, ANXA2, AP1G1, AP2A1, APOOL, ASCC3, ATAD2, BAZ1B, BCLAF1, BRD8, CBX4, CFL1, CLTC, CMAS, COPA, COPG1, COPG2, COX11, CPSF3, CPSF6, CRNKL1, CSE1L, CSNK1G1, CTPS1, DAAM1, DAPK3, DARS1, DDX1, DDX18, DDX46, DHRS7B, DNAJB6, DYNC1H1, EEF1A1, EEF1A2, EFTUD2, ELAVL1, EMC1, ENO1, EPB41L5, EPRS1, FARP1, FASN, FBL, FEN1, FTSJ3, GFRA1, GLYR1, GNAI2, GNAI3, GNB2, GNL2, GTF3C1, GTF3C4, GTPBP4, GULP1, H1-4, H2AC18, H2AC21, H2AZ2, H2BC13, H2BC3, H3-7, H3C1, H4C1, HIP1, HNRNPA0, HNRNPA3, HNRNPC, HNRNPF, HNRNPUL2, HSP90AA1, HSPB1, HSPD1, ILF3, INTS3, INTS6, IQGAP3, ITPR2, KAT5, KDM5B, KIAA1671, KIDINS220, KIF20A, KIF23, KRTCAP2, LARP4, LGALS3, LMNB1, LUC7L, LUC7L2, LUC7L3, LUZP1, MACROH2A1, MARK2, MATR3, MCM3, MCM4, MIDEAS, MMS19, MPRIP, MSH2, MSL1, MT-ND4, MTPAP, MYADM, NCKAP1, NCLN, NDC1, NIPBL, NKTR, NOC4L, NOP53, NOP58, NOS1AP, NSUN5, NUMA1, NUMB, NUP107, NUP133, NUP214, ORMDL2, OSTC, PABPC1, PBRM1, PCBP1, PCNA, PDS5B, PELP1, PEX11B, PHF2, PHF8, PI4KA, PICALM, PLD2, PLEKHA7, PLK1, POGZ, POM121C, PPIA, PPP1CA, PPP1CB, PRDX1, PRKACB, PRKAR2A, PSMC4, PSMC5, PSMD3, PSMD6, PTPN1, RAB35, RAB5B, RAC1, RACGAP1, RAP1A, RAP2C, RB1, RBFOX2, RBM25, RBMX, RCC1, RING1, RIOX1, RP9, RPL10A, RPL13, RPL13A, RPL14, RPL15, RPL17, RPL18, RPL18A, RPL19, RPL21, RPL22, RPL23A, RPL24, RPL26, RPL27, RPL27A, RPL28, RPL3, RPL34, RPL35, RPL36, RPL39, RPL5, RPL6, RPL7A, RPLP0, RPS17, RPS18, RPS26, RPS27A, RPS28, RPS5, RPS6, RPS8, RPSA, RRAS2, RRBP1, RSL1D1, RTRAF, SAMD1, SAMM50, SART1, SEC61A1, SERBP1, SFN, SH3BP4, SLC16A1, SLC25A19, SLC38A2, SMARCA5, SMARCC2, SMC5, SNRPD1, SRBD1, SRSF3, SRSF5, SRSF6, SSR3, STAG2, STOM, STT3A, SUGP2, SUMO1, SUN1, SVIL, SYNE2, TARDBP, TCIRG1, TFB1M, TFRC, THEM6, THOC2, THRAP3, TMEM209, TMEM256, TMPO, TOP2A, TSLIG3A, TTC7A, U2AF2, U2SURP, UQCRC1, URB1, USP7, UTP6, UTS2, VGF, XAB2, YBX1, YTHDF1, YWHAZ, ZMYM3, ZNF148, ZNF268, ZNF845
Column: joces-139-264115-TableS1.xlsx-SFN_NONO_interactors-Unnamed_10

Genes (134): ABCD3, ACACA, ACTA1, ACTN4, ADAR, ANXA9, ARGLU1, ARID2, BAZ1B, C1orf35, CAPRIN1, CAPZB, CBX4, CEBPZ, CHCHD3, CNIH4, CRNKL1, CSTB, CTPS1, DAAM1, DCAF7, DDX18, DDX21, DDX39B, DDX54, DHX37, EDC4, EEF1G, EFR3A, EPB41L5, ERBIN, ERLIN1, FARP1, FIP1L1, FTSJ3, FXR1, GCN1, GFRA1, GNAS, GNL3, GTF3C5, H3-7, H3C1, H4C1, HADHB, HEATR1, HNRNPK, HSPA1B, HSPA6, HSPA8, IDH2, INTS2, INTS4, INTS5, INTS8, IQGAP1, ITPR2, ITPR3, KAT7, KIDINS220, LAS1L, LMNA, LUC7L, LUC7L2, MACROH2A1, MDN1, MPG, MRPS12, MSH3, MSL1, MT-CO3, MT-ND4, MYO1B, MYO1C, MYO1D, NDC1, NOP56, NOS1AP, NUMA1, NUP133, NUP160, NUP188, NUP205, NUP85, NUP93, NUP98, NXF1, PI4KA, PKP2, PKP3, PKP4, PLK1, PPM1D, PRKDC, RAB21, RAB35, RAD21, RANBP2, RANGAP1, RASEF, RB1, RBM28, RBM39, RBM4, RCC1, RHOC, RIOX1, RNF213, RPTOR, RRAS2, S100A9, SAFB, SAMM50, SCRIB, SEC16A, SENP3, SHROOM3, SMPD4, SPTBN2, STOM, SUMO1, TEX10, THRAP3, TSKU, TUBA1C, TUBAL3, TXNIP, U2SURP, UTP6, WDR3, XAB2, XPOT, ZC3H18, ZNF638
Column: joces-139-264115-TableS1.xlsx-HBSS_NONO_interactors-List_of_proteins_that_become_enriched_in_NONO_complexes_upon_starvation_HBSS_of_MCF7_wild_type_and_NEAT1_knockout_N1_KO_cells

Genes (231): ACTL6A, AHCTF1, AP2A1, APOOL, ARF3, ARGLU1, ARV1, BCLAF1, BPTF, BRD8, C1orf35, CAPZB, CCAR2, CEBPZ, CHCHD3, CMAS, COPA, COPB1, CPSF3, CPSF6, CRNKL1, CSE1L, DAAM1, DDX18, DDX21, DDX27, DDX31, DDX46, DDX54, DDX56, DECR2, DHX37, DHX9, DNAJB6, EFR3A, EIF2S3, EP400, EPB41L5, EPC2, ERBIN, FAM120A, FARP1, FBL, FLNB, FLOT2, FXR1, G6PD, GATA3, GFRA1, GNAI2, GNAS, GNL3, GPHRB, GTF2H4, GTF3C1, GTF3C2, GTF3C3, GTPBP4, H1-4, H2AC18, H2AC21, H2AZ2, H2BC13, H2BC3, H3-7, H3C1, H4C1, HEATR1, HIP1, HIP1R, HNRNPU, HNRNPUL2, HSP90B1, INTS10, INTS3, INTS4, INTS7, ITPR2, KAT5, KAT7, KDM5B, KIDINS220, KIF20A, KIF23, KPNA2, KRTCAP2, LAS1L, LCN1, LUC7L, LUC7L2, LUC7L3, LUZP1, MACROH2A1, MAGT1, MARK2, MATR3, MCM3, MCM3AP, MDN1, MIDEAS, MT-CO3, MT-ND4, MT-ND6, MTX3, MYEF2, MYO1B, MYO1C, MYO1D, NAT10, NDC1, NDUFA9, NEMP1, NIPBL, NOC2L, NOL9, NOP53, NOS1AP, NUMA1, NUP107, NUP133, NUP160, NUP214, NUP85, NUP88, NUP98, NXF1, PCBP1, PCCA, PDS5B, PELP1, PHF2, PHF8, PI4KA, PICALM, PIGQ, PKP2, PKP3, PKP4, PLD2, PLEKHA7, PLK1, POGZ, POM121C, PPM1D, PPP1CA, PPP2CA, PRKACB, PRPF31, PSMD3, RAB35, RACGAP1, RAD21, RAN, RANBP2, RANGAP1, RAP1A, RASEF, RB1, RBM15, RBM28, RBM39, RBM4, RBMX, RCC1, RING1, RIOX1, RPL10A, RPL18, RPL21, RPL23A, RPL27, RPL34, RPL36, RPL5, RPL6, RPL7, RPL7L1, RPLP0, RRAS, RRAS2, RSL1D1, RTRAF, S100A9, SAFB, SAFB2, SAMM50, SART1, SCRIB, SENP3, SH3BP4, SHROOM3, SMARCA5, SMC1A, SMC3, SMPD4, SNRNP200, SPTBN2, SRBD1, SRRT, SRSF3, SRSF6, SRSF7, STAG2, STOM, SUGP2, SUMO1, SUN1, SVIL, SYNE2, TASOR, TEX10, TFB1M, THOC2, THRAP3, TOE1, TOP2A, TRRAP, TSLIG3A, TTC7A, TXNIP, U2SURP, URB1, URB2, UTP15, UTP6, VGF, WDR3, XRN2, YBX1, ZFP1, ZNF687
Column: joces-139-264115-TableS1.xlsx-HBSS_NONO_interactors-Unnamed_2

Genes (55): ABCD3, ACACA, ACTA1, ACTN4, ADAR, ANXA9, ARID2, BAZ1B, CAPRIN1, CBX4, CNIH4, CSTB, CTPS1, DCAF7, DDX39B, EDC4, EEF1G, ERLIN1, FIP1L1, FTSJ3, GCN1, GTF3C5, HADHB, HNRNPK, HSPA1B, HSPA6, HSPA8, IDH2, INTS2, INTS5, INTS8, IQGAP1, ITPR3, LMNA, MPG, MRPS12, MSH3, MSL1, NOP56, NUP188, NUP205, NUP93, PRKDC, RAB21, RHOC, RNF213, RPTOR, SEC16A, TSKU, TUBA1C, TUBAL3, XAB2, XPOT, ZC3H18, ZNF638
Column: joces-139-264115-TableS1.xlsx-HBSS_NONO_interactors-Unnamed_6

Genes (78): ARGLU1, C1orf35, CAPZB, CEBPZ, CHCHD3, CRNKL1, DAAM1, DDX18, DDX21, DDX54, DHX37, EFR3A, EPB41L5, ERBIN, FARP1, FXR1, GFRA1, GNAS, GNL3, H3-7, H3C1, H4C1, HEATR1, INTS4, ITPR2, KAT7, KIDINS220, LAS1L, LUC7L, LUC7L2, MACROH2A1, MDN1, MT-CO3, MT-ND4, MYO1B, MYO1C, MYO1D, NDC1, NOS1AP, NUMA1, NUP133, NUP160, NUP98, NXF1, PI4KA, PKP2, PKP3, PKP4, PLK1, PPM1D, RAB35, RAD21, RANBP2, RANGAP1, RASEF, RB1, RBM28, RBM39, RBM4, RCC1, RIOX1, RRAS2, S100A9, SAFB, SAMM50, SCRIB, SENP3, SHROOM3, SMPD4, SPTBN2, STOM, SUMO1, TEX10, THRAP3, TXNIP, U2SURP, UTP6, WDR3
Column: joces-139-264115-TableS1.xlsx-HBSS_NONO_interactors-Unnamed_8

Genes (152): ACTL6A, AHCTF1, AP2A1, APOOL, ARF3, ARV1, BCLAF1, BPTF, BRD8, CCAR2, CMAS, COPA, COPB1, CPSF3, CPSF6, CSE1L, DDX27, DDX31, DDX46, DDX56, DECR2, DHX9, DNAJB6, EIF2S3, EP400, EPC2, FAM120A, FBL, FLNB, FLOT2, G6PD, GATA3, GNAI2, GPHRB, GTF2H4, GTF3C1, GTF3C2, GTF3C3, GTPBP4, H1-4, H2AC18, H2AC21, H2AZ2, H2BC13, H2BC3, HIP1, HIP1R, HNRNPU, HNRNPUL2, HSP90B1, INTS10, INTS3, INTS7, KAT5, KDM5B, KIF20A, KIF23, KPNA2, KRTCAP2, LCN1, LUC7L3, LUZP1, MAGT1, MARK2, MATR3, MCM3, MCM3AP, MIDEAS, MT-ND6, MTX3, MYEF2, NAT10, NDUFA9, NEMP1, NIPBL, NOC2L, NOL9, NOP53, NUP107, NUP214, NUP88, PCBP1, PCCA, PDS5B, PELP1, PHF2, PHF8, PICALM, PIGQ, PLD2, PLEKHA7, POGZ, POM121C, PPP1CA, PPP2CA, PRKACB, PRPF31, PSMD3, RACGAP1, RAN, RAP1A, RBM15, RBMX, RING1, RPL10A, RPL18, RPL21, RPL23A, RPL27, RPL34, RPL36, RPL5, RPL6, RPL7, RPL7L1, RPLP0, RRAS, RSL1D1, RTRAF, SAFB2, SART1, SH3BP4, SMARCA5, SMC1A, SMC3, SNRNP200, SRBD1, SRRT, SRSF3, SRSF6, SRSF7, STAG2, SUGP2, SUN1, SVIL, SYNE2, TASOR, TFB1M, THOC2, TOE1, TOP2A, TRRAP, TSLIG3A, TTC7A, URB1, URB2, UTP15, VGF, XRN2, YBX1, ZFP1, ZNF687
Column: joces-139-264115-TableS1.xlsx-HBSS_NONO_interactors-Unnamed_10

Paper: PMC12863303
